Source: Rummagene, which extracts columns of genes from supplementary tables. Genes are given as human symbols even where the study used another organism, and not in the table's order.

Genes (10): SLC17A3, CUBN, MTR, HNF1A, FUT2, CBS, MMACHC, MMUT, DPEP1, NOX4
Column: fgene-13-1051047.nxml--Nearby_gene
Caption: (P = 1E-28). The remaining 12 SNPs were categorized as IVs in our study (**Table 2**)  Summary statistics for homocysteine-associated SNPs using as instrumental variablesMUTDPEP1MMACHCSLC17A3CUBNFUT2MTRHNF1ACBSNOX4GTPB10

Paper: PMC9722755
